Gene lists read by software from the paper's tables and supplementary files (Rummagene). Names were converted to human gene symbols, whatever the organism studied; row order is not kept.

Genes (1139): GNAI2, CRLF1, COX15, ALDH3A2, MTF1, GATM, NKX3-1, NFATC3, SRRM1, NUMA1, HESX1, SH2D1A, KIF1B, FCAR, DCBLD2, BLZF1, EPS8L1, MAOA, ST14, IFI16, CTPS2, TCF3, ITM2A, SLC38A1, ZNF576, ZFP36L2, CDK5R1, ZNF230, ELF1, CLDN18, HOMER3, ICAM1, BUB3, NCAM1, CCL13, TNC, ACO2, ADAMTS3, CRYBB1, TEX2, ALX3, CENPN, LRRC1, ADRA1D, KRT18, MAP4, TRIAP1, DIAPH2, HOXB2, ILF2, BACH2, RPS11, NTRK3, ESR2, MSN, RGS10, MAP4K4, RC3H2, SLC8A1, ERC1, ASPN, CADPS2, CPT1A, GRN, GTPBP4, PTPRN2, TSN, RBPMS, TPP1, ADAT1, VNN2, RBP1, PTP4A1, DENND4B, PIK3CB, PLK2, FNDC3A, SLC22A7, SP110, SEPHS1, PPP2R3C, ZKSCAN5, DRC8, PPL, ANKRD12, RFX2, RIMS2, GGH, TRIM45, PIK3IP1, CST1, ITIH5, DEF6, LDOC1, DNAJC15, LENEP, CTSB, NIPBL, EPS8L2, TLR1, GABRB3, PPP1R15A, CNOT1, TBC1D5, RCBTB2, EXT1, PRMT2, DOK3, WDR37, MGAT2, TMEM131L, COL4A6, KCTD3, FGA, PTPRO, BCL11A, ANKRD28, RIPK2, ERCC2, HLA-DPA1, RETREG2, INPP4B, AP2S1, CBLB, PTPRF, TYROBP, MGST3, PIAS1, RRBP1, TNFRSF4, SLC17A2, KRT23, ARL4D, SULT1A2, GPR135, SRF, LSM14A, PCLAF, FGF2, PDK3, NCOA3, IPO9, ZNF787, LAMA3, PATZ1, BBLN, NF2, WIPF1, PLXDC1, KCNH6, FOXE1, DICER1, ANXA11, CORO1B, PIAS2, TMEM80, LPIN2, IFIT2, DES, L1TD1, CBS, CDKN2D, NFIB, UBE2G2, SCAMP5, DYRK2, ACOX1, AP2B1, PRAME, HLA-G, CBR1, STAT4, HMGA1, SPOCK3, HLA-DRB1, USP46, FBXW2, NFYA, PAIP1, UCP2, GALNT14, GEMIN7, GAS7, SBNO2, PHACTR2, NTAN1, ABCC8, TAPBP, CACNA1G, EXOC3, INPP5B, CHI3L1, CD6, CYFIP2, HGF, ASB7, ATM, STK24, CBLL1, NECAP2, GNG5, MMP16, B4GALT4, ASGR2, RECQL, PIGR, ARHGAP25, TIMM8A, SLC29A3, RNF141, ACVRL1, KLF5, FBXO28, PLP2, GPLD1, PYCR3, SMPDL3B, PDLIM7, FOXB1, SQSTM1, GSTA1, HPN, ST3GAL2, ZNF443, PEX6, EPPK1, UBE2L6, CADM4, TNFSF4, RGS11, MPO, PDZK1IP1, TGOLN2, ANK2, ZNF165, IDS, FGFR3, SAP30, PITRM1, TES, TF, CASP1, MCHR1, NCOA1, GULP1, HAX1, CST2, ANGPT2, CCDC22, GGA2, PDE3B, STAU1, MSC, STK17A, ZNF654, SNAP91, ARMH3, SMARCA1, PPP1R7, SFXN3, TSG101, ANK1, ITPR2, SLC2A5, NAPA, OMD, SLC9A6, CD209, TNFAIP3, CYC1, BCL2, STAT3, SUV39H2, COPA, PIK3C3, PTPRCAP, RAC3, DEDD, KDELR3, VWF, ATP6V1H, WDR13, GYPC, SLC38A6, CASP8, HMGCS2, TXNDC9, FCER1G, CPS1, PSRC1, RNF17, SDCBP, S100A13, HPS1, PLA2G2D, ZFP64, PDK1, RFNG, AFF3, TJP2, PDCD5, FGFR2, OGDH, PCGF1, CIAO2B, EHD1, ARL4C, CCDC85B, ATP5F1E, COX8A, ALDH6A1, RAB17, HLA-F, CLEC2B, ADD3, RPL18, POLR2E, WWP1, GPR137B, ITPKB, SLC30A5, MCRS1, LAP3, MAP2K7, NR4A2, CXCL12, OLFM1, MAGI1, HMG20B, COMMD4, SMARCA4, CYP2C9, DUSP26, RGS14, ITGB1BP1, CPD, FAM107A, TSPAN12, SIRPB1, MXD3, COL3A1, BRF2, TLE3, ARHGDIB, PRKCH, GNA11, ZIC1, GABBR2, BBOX1, PMAIP1, CD48, GATD3, HTR7, ACTR2, USP34, FOLR1, ARHGEF2, PNRC1, RFC1, ZNF706, RECQL5, EGFR, SRBD1, LRTM1, ARFGAP3, DUSP3, TMEM59L, LBH, CNTNAP2, LAMP3, PDXK, MTF2, LAT2, SEMA6A, DGKI, GRM5, ERGIC3, CYP26B1, RNF10, TLE5, ZNF771, MID1, ACTR3, LMO2, CCL5, SACS, AK2, IL2RA, VAC14, TBX2, SGTA, UTS2, GDF11, RASL11B, KCNC4, LHX1, TMEM161A, SNX3, ARL14, ACACA, PTPN1, UBE2Q1, CALCB, KRT33B, LAPTM5, CLEC4M, MCTP2, POLR2F, PIK3CD, UBE2E1, CLDN1, MSRA, B4GALT7, CASP9, SPIN1, POLR3C, RCN1, TIE1, JARID2, MRPL52, EFHC2, MARK2, PKNOX1, GRTP1, RTN2, HMGN3, PDCD6, KLK6, UNC93A, SORBS1, PRPF31, TMEM156, CABP1, NOSIP, RHOH, MCAT, INSIG2, ABCC5, B4GALT3, ATG5, KCNK2, RPS19, ARMCX5, POLG, VPS13C, LYN, IFI27, CYB5A, H6PD, PPM1A, C19orf53, TNFRSF10C, BIN1, HEPH, AGPAT2, GNAO1, C1orf54, DLG2, IL4, GTPBP1, BTBD1, IFI44, CCNI, ENC1, ECHDC2, EPHA1, GLG1, ID1, ARL2BP, EXOSC2, GDF3, TERF1, KHDRBS1, CREM, MASP1, SCN3A, TMED10, SLC2A3, STX7, EIF2AK2, MRPS12, EXOSC1, TBCB, TBC1D22B, CSTA, PEX16, FKBP1B, DYNC1LI1, OPN3, RHOQ, CCDC88A, NR1H4, RRAD, TAF10, OAS1, MICAL1, TBX1, STK39, SPON1, FGF23, ST7L, SPATS2, SIDT2, PIGO, QTRT1, ELL2, KCNN4, IL21R, GABRA2, MCL1, PSMB9, TSC22D3, IL12RB1, PLEKHO1, MTFR1, EDNRA, GFM1, COPS5, GBF1, ANKRD27, HOXB7, CHRNB1, PSMF1, TP73, SLC25A28, SPAG16, GPM6B, LAMC3, SLAMF8, PTGIS, RBL2, PRKAR2A, ETV5, LCMT2, MAP1S, INHBC, CD84, DPYSL3, ACADL, PSMC3IP, CPSF4, INPP4A, PRKAG2, PDGFRA, JUND, LLGL2, RUNX1T1, ANXA9, NKG7, CXCR4, RB1, PBX1, KLF6, ANGPTL7, SPOCK2, UBE2J1, FST, ALPP, CDC42SE1, PTGER4, HIVEP2, PIK3R4, SMAD1, SIRT3, RASGRF1, DUSP6, SERTAD2, EIF4G3, NELL2, PLCB4, NRIP1, ABCE1, TCF7L2, LSG1, BST1, CDC14B, RGS12, TCF21, SPINT1, TAOK2, CHST10, RELA, SKAP2, FBXL15, DNAJC9, DNMT3L, CCND3, SNTB1, TBC1D19, CYP2A6, SLC16A6, POFUT2, WNT4, COQ9, HSDL2, TSPAN32, SLIT3, C10orf88, SOX30, COMT, DPPA4, CD24, EFNA4, CUEDC2, TPRKB, LMAN2, CBX4, ABCB6, CEP350, XRCC1, TFAP2B, LDB2, RELB, TMOD1, KSR1, TNFRSF10B, YBX2, EXTL1, NT5M, CD300A, DMAC2L, GGCX, GTF2A2, SCYL3, FUT6, TP53I11, KCNJ15, IFIT5, APOA2, ACP5, KCNJ4, PPP3CC, FANCL, GTPBP3, TFPI, CYRIA, TRIM14, GAD1, HDAC9, CDC20, LFNG, FBLN2, TSC22D2, ATP13A2, MAFF, PTPN21, KCNMA1, LTK, AGTR1, SOX9, RNASET2, NUP43, MYL4, MYO6, ELAVL2, PTPRC, CTBP1, AVPR2, RNH1, FUT4, LRRN2, GRSF1, TCF7L1, F13B, DNAJB12, IL12B, SLC12A1, CAP2, HOOK1, GNB1, KLF1, PERP, CDC27, CSF2RB, SIX2, STYK1, CD47, TRPC4AP, AHSG, PTGER3, ATXN3, PPP2R3A, HTR4, ATXN2L, PLCD1, TAP2, CASP4, DENND2A, TEX15, PHLDA1, INTS3, GLRX, COASY, PPA2, GPR20, KATNB1, DAZAP2, LIMK1, COMP, SLC1A4, TESC, CEP68, BCR, CEACAM5, PAFAH1B3, FLOT1, THBS1, CACNA1I, KMO, KIAA0513, TIAM1, SP100, CD19, DOCK10, RARG, GAL, CHIA, IKZF1, PIP5K1A, PDLIM4, EIF1AY, APRT, RIN3, GPX5, SLC25A37, QDPR, PHKG1, DBI, CWF19L1, ENTR1, MGAT1, FGF4, MYBL1, CLTB, PPP2R1B, SLC37A4, SIPA1L3, RRP9, CST4, MALT1, TLN1, WDR6, CDS1, CYP27B1, GIMAP6, ALDH5A1, DERL1, FAIM2, WNK1, NUP62, TFF1, PDE4B, PCDHB3, PTPRZ1, TNFSF18, PCDH17, ZNF117, STMN4, MAPK10, ALOX5AP, PCTP, KCNC2, LY96, NFKB2, PTPN22, PPP3CB, THSD7A, PPP2CB, HSF1, DOCK5, ARHGEF16, BID, INTS5, ARID1A, DEFB1, PRRG1, TERF2IP, RNF44, ASB9, CCDC40, SFI1, CLEC4A, ERBB2, ZFR, DYNLRB1, TSPAN4, LTBR, KEL, NDUFC1, GJA1, IARS1, MAP7D3, LILRB1, SLC31A2, STK17B, SACK1E, CCN1, RAD51, SNAPC4, HLA-DOA, EFHD1, OSBPL10, CRLF3, ACOT11, PLCH1, NCOA6, ADD2, ACVR1, HIPK1, RRAGD, UBE2D1, CHIT1, PDPN, FLOT2, NDRG4, ANTXR1, MBD2, CAPNS1, OTUB2, IL1R2, TLE1, CDX4, FBXL5, AJAP1, TBC1D4, TOM1L1, BCAN, NCSTN, ATP6V1B2, FOXE3, MPDZ, PQBP1, COL7A1, DHX9, COX6C, USP7, GOLPH3, ARHGEF3, CCKBR, CLPTM1, PTTG1IP, PCBP2, NCKIPSD, CACNB1, NUP50, TUBA4A, FLRT3, CROT, UMPS, PDGFA, SLC5A3, PLAC8, CSNK1D, ARSL, KCNAB2, CCNA2, NPC2, SYCP1, HLA-C, TMED9, WAC, PTGDS, LRP1, ANKRD49, SFN, POLR3G, YLPM1, TBCC, AKAP11, SMTN, TMEM176A, ARMC1, ITPR3, SF3B1, HLA-DRA, HLA-DMA, CNOT4, MTDH, DRD2, NTRK2, TACSTD2, CCDC15, SPAST, ACTR1A, CASP10, TRIP10, DOK1, TPP2, CTBP2, EEA1, AQP4, GABRA3, BRF1, AKAP7, FCHSD2, PTPN18, RGS1, DECR2, ITSN1, PRKD2, IDH1, DHRS12, GZMA, PPP1R2, FZD9, GNRHR, INVS, RANBP6, GK, BRCA1, MEOX2, ITGA2B, SMAD6, TNIP1, ZNF232, H2BC11, MAP3K14, EXOC7, KLK3, TBC1D1, RAD1, NR1H2, PKN2, NUCKS1, BTG3, MUC4, WT1, UBE2L3, HMGA2, OPA3, HPD, ARHGAP26, EXOSC5, NXF3, CHRNA1, DNAI7, KCNQ2, HDGF, ARMCX1, SLC33A1, SLC16A5, CFP, RAB40B, CXADR, CUL2, RGS2, CD4, FZD7, HLA-B, CDH1, FMNL1, KCNH2, HPCAL1, SV2A, PSMB10, EIF5B, LAMB1, GRIA1, SIX3, TMEM70, CD7, LSR, ATP6V0E1, ALDH1L1, SMCHD1, MCAM, FLI1, ALAS1, PDE4A, TSPO, LYPLA1, ARHGAP29, EHMT1, ENPEP, CD34, PREP, WDR1, SCD5, NR3C1, SMAD3, VRK3, MAD1L1, HECA, HLA-E, RGS13, SLCO1A2, DGUOK, SPTAN1, PSMD8, MEIS1, IFRD1, ATAD5, ERG, TIMP2, BUB1, MPPED2, TM4SF1, DPM3, FBXL18, COL1A2, SWAP70, CPLX2, PARVA, DAP, SULT1C2, TFRC, FAM89B, BGN, SLC25A36, GCNT2, ITGA3, COL8A1, SLC2A8, TNFRSF25, SLC6A20, CD69, GALNT3, RIF1, EDA, TPSAB1, MRPS11, HCLS1, CKAP2, HACL2, APOB, CHN1, ENOSF1, ATP2B1, BLTP1, COX4I1, RPL14, CHST1, STX4, THRA, PSG1, MAGI2, PDIA4, EPAS1, HIVEP1, TRIM24, CD247, CXCL9, ST6GALNAC2, FBXO42, GPKOW, LAG3, RNASEH1, RBBP9, FGF13, HSD11B2, DHX15, DGCR2, SLC7A6, UCN, ATF5, SAC3D1, NAGLU, ADAR, PITPNM1, CCNH, MAP7, EML4, NBN, PLEK, TCEAL2, RPLP2, CTNNA2, PLAAT1, RB1CC1, MYOC, CD86, ITGB3, NR5A2, ILF3, PTN, CAV1, POLR2K, ROR1, SERPINA1, PLA2G5, HERC5, SFTPB, ISG20, CHIC2, EML3, MMP9, GLI1, CTSS, CREB3L1, MRPS31, STC2, SCPEP1, DENND1C, SDHC, GRWD1, PTDSS2, CCT7, PDE8B, FZD5, CA12, SLC47A1, PLA2G7, CR1, TRA2A, PPP2R5C, ACTR1B, ETHE1, BEX1, LRP8, TFPT, PF4, IL16, CDKN2A, JAG1, WDR48, OLFM4, DLX2, IER3, RUVBL1, CTNNA1, UBL3, DLG1, TDRD3, SLC6A16, LAMC2, CD200, COL15A1, CORO2A, TSEN34, CRHR2, TNFRSF8, SAFB2, TCIM, EAF2, MECP2, CNN1, FBLN1, ATXN7, GRIN2A
Column: 41598_2026_37569_MOESM1_ESM.xlsx-COMMON1-1149_common_elements_in_GDE12630-GPL96_GSE12630-GPL7280_GSE15220_and_GSE1818

Genes (328): TENM4, KIF5B, PVR, MARCKS, ARRB1, NBEA, NSFL1C, THYN1, ITGB5, DSTN, HSPB1, SLC25A6, ANP32E, ESRP1, PSD3, MROH1, HNRNPM, ASNS, RPS27, SPECC1, CRYM, UHRF2, CRACR2B, ITGA6, VAV2, DNAJC8, GOPC, RPRD1B, RPP25, NQO1, REEP6, RHEB, SPARC, CELA2A, RBM38, PCK2, PRDX4, TCL1A, TFAP2C, EPCAM, SLC25A29, PSMC3IP, RBM3, PIPOX, PDLIM1, CTH, ACADM, CTSC, CRABP1, USP8, MYBBP1A, MCL1, DPYSL3, DOCK4, USP13, SLC35F6, ISG15, MAD2L2, ITGB1, ALYREF, CACNA2D2, DSP, CNTN1, HPRT1, HID1, FH, PFAS, PPL, ACADVL, PARL, OPLAH, LEPR, MAPK1, FADS2, COA3, YTHDF3, PPIL2, ITGA3, ACAT2, TMED5, CPVL, LYZ, PLCD1, GSTA4, STAT3, LRP1, LGALS3, MAP2K1, SPTAN1, ABHD12, ADNP, PXN, SLC6A6, LAMP1, RASSF2, GSTM1, RAB15, LAMC1, ATP6V0D1, BRI3BP, AKAP12, ITGAV, ANXA6, MYOF, EPHX1, FABP5, CAT, ZC3H11A, PSMD5, SLC16A3, ARMCX2, CALD1, WASL, AHNAK, HNRNPH1, TIMM13, DDX21, SLC2A1, HIC2, VSNL1, BCAM, WIZ, CBX2, CA8, S100A13, SAMHD1, MYH10, SDF2L1, GLTP, MAP2, ELOA, SLC1A5, BPNT2, RRP1B, CSRP1, RCN1, AGRN, YAP1, CIAO2A, MGST1, PSAT1, UCHL1, HPSE, TAGLN, MCAM, ANXA3, GFPT2, EGFR, PHLDA3, TMEM132A, CBX1, TDRD12, EPPK1, RPN1, ATRN, TP53BP1, PYGM, BRIX1, GPATCH4, AMMECR1, LAMA5, HMCES, DBN1, DDAH2, TRA2A, B2M, DVL2, ACTN1, WNK2, UEVLD, PPM1F, MAP4, C1QBP, PPA2, COL18A1, BCAT1, GOT1, SLC44A1, PFKL, CAPN2, AKR1A1, PRNP, PNMA2, TMCO1, SZRD1, CRIP1, CTSZ, PKP2, INTS11, MYCBP2, LMNA, GMPR, CNN2, GCH1, HEG1, SEMG2, PLD3, ACSF2, COIL, SH3BGRL, DCTPP1, FLNC, PYGB, TPM1, EFR3A, CD38, SET, SRSF4, JUP, DYSF, DAG1, VAMP8, NEFM, COL14A1, SPART, PHF6, ECI2, GSN, GDF3, PMAIP1, RAB6B, STX12, TAGLN2, CD9, ACTN2, TPI1, LMNB2, PLPP1, GLUD1, DLG3, CBX3, S100A1, IARS2, UGP2, PTPRZ1, AP1S2, CNOT11, DFFA, SORD, GSTP1, GGH, IFITM3, RTKN, EIF4G1, NSUN4, STAU1, AP1S1, COL23A1, YARS1, FKBP9, ANXA1, ACTN4, ENO2, TCEA1, ITGA2, MKRN1, UBE2L3, RBBP5, VWA5B2, CHMP2A, ALPL, PHGDH, PCNA, IGSF1, IQGAP2, CORO1B, COTL1, CD81, DCD, TLN1, KDM4A, SCRN1, H1-5, ADI1, PSPH, SEMG1, POLR3G, HMBS, MAP1B, PSTPIP2, APOOL, HDHD5, RBP1, SRP9, RLIG1, PACS1, FN1, TMX4, BRD4, ENSA, PLS3, GLIPR2, PROM1, LRP6, DUSP23, SCO1, MYADM, CLDN6, GPX7, RPRD2, PRAME, AACS, PLXNA2, FARP1, PAK2, PRRC2A, ACE, TST, ITGB4, CGN, RAD23A, CTSB, ADSS2, COMT, CBFB, NASP, STOM, CA2, SERPINE2, SERBP1, SLC25A5, ASS1, WDR1, FKBP4, SLC12A4, ERMP1, ACACA, GLDC
Column: 41598_2026_37569_MOESM1_ESM.xlsx-PROTEOMICS2-Gene_names

Paper: PMC12909871
